Paper: PMC8933829 (part 1 of 2)
Source: Rummagene, which extracts columns of genes from supplementary tables. Genes are given as human symbols even where the study used another organism, and not in the table's order.

Column: mmc3.xlsx-Table_S2-Unnamed_1
Genes (2249): PCDH8 PRDM2 ADAMTSL2 NPVF GRIP2 SRRM4 OR2W3 PAK5 PDZD2 CC2D1B AKAP14 ECT2L MLLT3 RXRG GPLD1 POM121L12 GRIN2A TUBA3D MDN1 INO80 ATAD3A CPAMD8 ZSCAN29 OR51A4 NLRC3 STK25 TMEM270 SLC40A1 ARMC8 LILRA1 TSHR EZH2 SLCO1C1 MYO15A NFE2L3 MYH14 SCIN MSH2 KRTAP13-1 FGF13 KBTBD4 OSBPL8 GRAMD4 ZDHHC20 TEX261 PRKCZ PNMA8A TIAM1 HS3ST5 SRGAP2 ANKFN1 ZNF703 GOLGA3 PTPRB KRT35 ISM1 SPHKAP PCDH17 ABCA8 CYP11B2 SYT3 TOP2A DNAJB9 MAPK9 NCOA4 SFTPB DMXL1 MAN1B1 MAP2K1 MYOF ANHX CRYM ARRDC5 TUBB4A MCCC2 PTPRD HNRNPCL1 ITGA1 SH3YL1 REL ADGRF3 SPEN ARHGAP28 TYRO3 MRE11 ZNF462 ARHGEF17 AIPL1 DYM CLOCK ZNF804B CERK ITSN1 CSGALNACT2 TUBB3 SIGLEC7 NHSL2 ASH1L NFRKB AKAP9 RAVER1 PANX2 RNASE3 ZFYVE28 AGBL1 ACACA OXER1 PRKACG AEBP1 SNRNP25 ACVR1B OLIG3 NOTCH1 QRICH2 PCYT1A PCDH9 SPECC1 SRRT XAGE5 NOBOX TOX ATP8A2 SMARCA4 LCOR KIAA2013 TENM4 SLC12A1 ATG9B PPL IL31 MARK2 OR2J2 EPDR1 MGAM RBM15B HLA-DQA2 TSHZ1 CLDN5 KAT6A NHSL1 C6orf136 ATP10B TRHDE ZNF217 CACNA1C PNLIPRP2 ESRRG BEND7 PRRC2C ZNF133 SLC4A1 SLITRK2 EIF3A SLC38A8 PRDM1 TOGARAM2 TENT2 STAG2 CRLF2 CEACAM16 SH3PXD2A OR10G7 TNFRSF8 GDPD1 LAMC2 SEC14L6 ATP2B1 SEMA3A SOX1 WARS1 PSD2 ANO7 DNAH9 SEC24D STARD9 ITGA7 PHIP SMAD4 HMCN2 RIMS1 PHYKPL ANKRD36C L1TD1 ELFN1 TCP11 TMEFF1 MSR1 GFM1 ZNF536 PBRM1 LRRC7 FBXL17 KIF21B MAPK3 RHPN2 MMP9 ZBTB7C MINDY2 DIXDC1 RNLS ATP1A2 RAI2 MROH5 KDM6B NEU4 C9orf57 FAM117A ID4 BRINP2 DGKI P2RX7 SLC6A5 UBE2U ETNPPL CRY2 MAGEE2 KIF1B KCNS2 SYNE1 DEUP1 ANKRD2 PITPNM1 CFAP61 TLR4 CSRNP3 FAM169A ZNF385D TSSK6 HCK TSHZ2 METTL18 DDR2 ESM1 MRGPRX3 PPP1R36 H1-5 ZNF556 STARD8 GPC6 LAMB1 BRINP1 LDLRAD3 PHOX2A ETV1 HCRTR2 PTPN23 ABCA4 CELSR3 ERCC1 CLEC4A CD109 CARD11 AMPH FRMPD3 ZNF114 FBN2 GALNT15 ARHGAP25 DRC7 ANKRD27 DHRS11 ACER3 ADRB1 OR8K5 ABCG8 GPC2 EIF4A2 EP300 CBL PLCE1 ZNF628 PAPPA ACER2 EML1 PIK3C3 LTA4H TPTE UBE2NL PNMA2 SLITRK6 SLC16A14 BIVM-ERCC5 LIPM ANKRD61 TEKT4 DNAJB1 LLGL1 FUT6 MAP3K13 PNPLA6 TRPM2 APC UPK1B EVC2 HEG1 ELF3 SLC44A1 TFAP2B JAK2 PTEN NIBAN1 SRGAP2B PAMR1 CWH43 ASB5 DLL4 MCM7 MTOR ADGRB1 ARL4C RIN3 ADGRL3 CFAP92 EPHA5 TAS2R19 OTOL1 TAS2R1 KCNG2 VCAN PRKD1 BCORL1 RASGEF1B SIGLEC9 PEG3 ANKRD35 MVD ARHGAP22 SACK1D DAPK3 CTNND2 POU6F1 FCGR3A CD8A ZBED1 STAT5B DNAH17 ITGB5 GPSM1 MAGEL2 RNF32 GTF3C1 ARID1B CHRNG ADAMTS2 LRFN4 FLT4 NXNL1 TMPPE KCTD10 KRTAP21-3 ACTL7A EPS8L2 BBS1 CUX2 METTL24 FRMPD4 TTYH3 GAPVD1 OR4C46 TMEM187 AHNAK2 SPOUT1 ZDHHC1 CHEK2 VWF EEF1G BCR DNAH7 GRK6 ANKRD9 SYNE2 COL6A5 SPATA31D3 TSC1 MPDZ SYNPO2 MYO1F GTSE1 NMBR TNFSF12-TNFSF13 SLC15A1 RFX3 GLRB DOCK9 FBXO32 DIABLO OR12D2 TANC1 PARP4 VPS13B SALL3 DMBT1 LMTK1 GSS PAQR9 RECK ZNF595 GIT2 DGKK ZNF710 FAT3 FAM135B C20orf202 GPR156 PCDHGA12 MYH9 ZFP42 STAG3 STK11 DET1 RNF175 WASHC1 CTNNA2 NPL H3C3 LRRK2 LTN1 CYP4F2 GIMAP8 ATR PCDH11X SRD5A2 NIPAL2 HSD11B1L TSPO PLA2G2C SBNO2 CECR2 ARMC12 CAB39 FRMD4B BORCS8-MEF2B ACOT4 RELN CASP8 RNF4 GP5 FAM181B ANKRD31 MAPKBP1 ROCK2 TANC2 PSTPIP2 CHST2 CKAP5 MGA MRGPRX4 CRYGS HEPACAM COG4 CSPG4 PSMB2 CCDC160 NBPF10 HOXC13 TYR CLIP3 TECTA DLST SPATA18 UGT1A5 ARHGAP45 GSTP1 ZNF71 UBAP2L ETV4 ZNF236 FANCC CCER1 RAD54L BUB1 NUP93 CYP2B6 CCDC136 MYO5A AHSP TBC1D9B OR2T34 PSMB1 MLLT10 EIF2B5 ADGRF5 BPIFB2 SEMA5B AR PRMT5 OR8H3 LRRC36 P2RY14 TAS2R31 KLHDC9 VGLL2 ESRRB ZNF268 BMPR1A GAPDHS PCDHA5 ADAM18 TMEM250 DENND4B TRPC4 ERLEC1 GNAT3 ZNF835 STRA6 SCAND1 RHEB CPA4 CENPC HIPK3 DNMT1 CD300C COL6A6 DBX2 PTPRT NTRK1 SMC1A GARIN1A ATP2C2 SNAP29 TUBB4B GPR37 SCARA5 YTHDC1 NOL7 G3BP2 NOTCH3 MYO18B SOX30 GRID2 GNAS TDRD9 XYLT1 PRKCA BCOR FRMD4A COL5A2 DMTF1 PRR14L HCAR3 MIGA2 MT1F SDK1 MAGED1 CDH8 FCGR2A GAS2L1 TUBB2B KEAP1 STK32B WDFY4 HSD11B2 OR4K17 IGF2R ZRANB2 RBP3 TBR1 WT1 RADIL EPPK1 ZNF852 CYFIP2 GPRC5D IL2RB ZFP82 OGFOD3 TRIP13 DLGAP3 MLH1 TMPRSS7 EME2 SETD2 PRR5-ARHGAP8 SIGLEC1 SSTR2 EIF5 LAGE3 XPO1 BSN RAD51C SLC17A8 AKAP8 MTUS2 KAT5 FLT1 DNAH5 UCP2 FCGR1A RXRA SNED1 PRPF8 RSPH10B2 TBC1D14 OR13G1 FYN PLIN3 PGBD4 USP19 CILP2 FAM47C RBBP6 IRS2 SCYL3 EPHA2 SIGLEC6 TK1 PDSS1 PLK3 KALRN IMMP2L PRDM8 GLYAT UNC5A IGFALS PRSS1 ZFHX4 PLD5 NLN PCBP1 DAXX GPC3 GLUL SPRY4 BCLAF1 GFI1B FIS1 SORCS2 HJV HSD3B2 ATP8B3 GALNT6 GMPPB CTCFL DOCK5 ZNF500 ACSM5 IMPDH2 HOMER2 ASB3 ZAR1L MAGEE1 CHRNA1 TMEM132C DYNC2I2 CRBN PSG1 GAA HSPA12A KHDRBS2 GRM2 PLXND1 ZNF251 CDH24 KAT8 FSCN3 SALL4 COL6A2 SERPINC1 AGBL3 KDF1 ANKHD1-EIF4EBP3 TRPC3 L3MBTL4 SMAD3 KIZ TBC1D8 LGI4 TET2 OR10H3 LVRN DUSP16 ZSCAN5B AKT3 MCM2 LNX1 H1-4 FBXL7 GLT1D1 DNAAF8 SLCO2B1 BAHCC1 DPP10 ZNF142 FGGY PDE3A ANGPT1 PLPPR4 PLEKHG4B CHRND NHP2 ALDH3A2 RPTOR TRIM24 TCERG1 OLFML2B ADRA1D SDCBP2 ITGAX GPRC5C MUC16 MUSK TMEM132B TP53 GNPTAB ATRX FAM171B ADHFE1 TSPAN11 TMEM51 MLNR FIGNL2 RUNX1T1 MIPEP LILRA4 OR8B2 SEC62 KRT13 CNTN6 LCN8 ZACN CDH4 HSD17B12 CRTAC1 RGS19 OMP KARS1 WDR62 KCND2 CASP6 PLK1 POC1B FBH1 ZNF438 OR9Q2 MAP3K1 ANKS1A PLEC NTHL1 RPL15 ZNF814 CD79A BTK ROBO2 MAGEB3 ICE1 SCRT2 NCAN OVCH1 VRTN FAT4 CDCP1 NRXN2 CHD5 CTU2 MAN2B1 MYH11 SLC2A9 RNF145 ATCAY CLCN7 TACC3 OR2L13 TAB2 KRT37 NFKB1 ZNF423 TENM3 RAD21 ZNF658 OR5H15 PTPRO PIK3C2G SEPTIN1 PDAP1 MEN1 GJA1 PANK2 CFLAR RABGGTA TUBG2 BCL6 NAV2 IKBKE PIK3CA MS4A1 B4GALT5 MRPL41 AGFG2 FBXW7 KMT2B CUBN KIF1A BCL2L14 SLC17A6 CRYBG3 ITIH4 PCDH10 TSPYL1 STAB1 SLC35H1 COL11A2 FBXO33 POGZ KRT7 MYCBP2 CPNE1 TRIM58 ST6GALNAC2 TAAR1 SLC12A5 MUC12 AKAP11 MET TFG PIEZO2 TGFBR2 GSK3B STXBP2 ZNF189 HEY1 RAI1 SF3B3 MUC2 PDE4DIP ADAM21 CLDN6 UBE2D4 GDF7 COL13A1 ADRA1B TNFRSF11A ADAMTS20 TUBA1C AMZ2 CCNO CIB1 FAM131B U2AF1 KIT MMP20 ZC3H10 AKAP17A GCNT3 SYNE3 FLCN ADGRB2 HAVCR1 RIMBP2 SIMC1 SEC31B MUC17 KLHL4 MAPK8IP1 PIK3IP1 FGFBP2 ZNF212 ERVV-1 TNS1 PMM2 HHLA1 NDST4 CIAO1 PLEKHA6 HTT ZG16B PACS1 FOXO4 IBSP FSTL5 NKRF CRISPLD2 RSBN1 SETBP1 MYH7 ALOX12B SPTBN4 XPO7 PRSS8 H3C1 SYTL3 RTL4 RMND5B LAMA1 ASTN1 PCDHA10 VAC14 RBM10 HDAC9 URGCP TCOF1 KMT2C EPHB4 CALD1 KCNG4 SLC7A14 ADPRHL1 EEF1D TMEM120B BSG RELCH LIN28B DMRT2 KRTAP4-6 LATS2 AKAP10 PKP3 OR2Y1 OR1L8 ACKR4 CAVIN2 KLHL6 TDRD6 BRCA1 C7orf25 ZNF676 COL28A1 UMODL1 CHIA DLX3 DOK6 MUCL3 PPP2R2C RASA2 EIF4G3 B2M CD81 MOCOS STAT5A SLC16A11 CDHR2 SPEG NACAD TMEM248 DOCK1 FGFR3 LRP5 ROBO1 ALDOB NBEA IRS4 SH2B3 SAFB2 CATSPER1 TLN2 HECW1 POLD1 FEV NPSR1 TSC2 GLI2 FGF14 LAYN DCLRE1B ANKRD34C CYLC2 CATSPERD NALCN NAT10 MAP3K5 PLEKHG7 GNA11 PTPRS KDM4A MKRN2 SMO RANBP2 ALKBH1 BHLHE41 DYNC1I1 WRN KLHL22 DEFB1 UPF3A IL40 GRM7 MAP2K4 SPG11 HK3 SCN9A TTC21A TRIM15 SYNGAP1 AP1M1 APOB CNTNAP2 ZDHHC15 GRM1 CENPB ZBTB10 IL17RD CACNA1D IP6K2 NT5C1B TNC TBC1D32 IL1RAPL2 RARB STK17B FOXG1 SH2D3C RNF223 UBE4B BICD1 PIK3R2 FREM3 EHMT1 ELAC2 SPDEF SHISA2 HEPACAM2 PDZRN3 CCNE1 DOK5 DECR2 KRT5 TLR8 OR4C12 IRX1 RTL6 ZNF683 PRDM15 KCNJ14 PIGC DNTT ADGRA1 CROT ANKRD50 SLC5A2 GABRP TOM1 UPF1 LASP1 SRMS SLC13A3 ELFN2 TPO CD96 ZBBX ZXDB RYR3 NPR2 HECTD4 FOSB TMEM170B SIX2 USH2A BNC2 HIF1A MLC1 PDGFRL KIF1C SETD1B AVPR1B ERCC4 RAPGEF2 CSN1S1 ZNF233 HTR5A NPIPA5 IKZF3 MYBPHL UROC1 SLC6A1 FRY MSH5 RSPH10B PCDHB16 RIMS4 HOXC9 EGLN3 ASXL2 SMARCA1 CFTR SHANK2 SLC26A3 KCMF1 PI4KA CDKN1A ARL10 GPSM2 NBPF9 NCCRP1 SLC25A6 KMT2A CSMD1 PRKACA IRX2 ATP10A NOC2L SGCE COL8A2 FUBP1 MED12 C12orf42 ELOVL2 LIPN PEPD SF3B1 NAV3 SPATA31H1 PKD1L3 SLC15A2 MTRR IGSF3 PAPPA2 GABRA5 ADAMTS16 PCDHA11 SLC2A7 FZR1 TP53AIP1 MROH2B TMC2 KDR MS4A2 TRIOBP INSL6 MRPL17 SIRT4 PPFIA2 ACTL9 MITF DGCR2 IPO4 MINDY1 PYHIN1 USHBP1 NF1 SMAD2 FLRT2 TUBA4A CDK20 CLEC12B ZNF786 EGFR TRANK1 LCK SOSTDC1 MED12L SCN5A CC2D1A LHX1 CRB1 CTLA4 FBXL16 ROR2 KCNC4 CFAP74 SPTBN2 MAP2K2 ZNF407 KRAS POSTN CCDC110 IGFBP1 FN1 PAM ABLIM3 FGFR1 PHF14 C1orf94 SLC9A7 NDUFS8 FGF3 CDK2 IGSF10 TBP WSCD2 DLG4 MORC1 CPSF1 C14orf93 CAPG SMC3 ZNF264 CRAMP1 PTK2B TGFB2 NKAIN2 GSTCD UNC13B TGM3 KRT8 PLEKHA3 SLITRK5 LAMA2 KIAA1210 KMO GADL1 OR1K1 SHISA6 BTBD16 FANCG ARPIN-AP3S2 ROS1 GCM1 DMD GPR161 ZXDC ECPAS OR52N1 PDE11A TEK BARD1 C10orf71 C1QA RIMS2 ETV6 TAF7L KCNQ2 NOD1 OR2A14 DSCAML1 UBE2G2 FLT3 CASKIN1 C1S HELZ MARK1 XDH CDH12 MAGEB6 PDS5B FFAR3 VMP1 C5AR2 OR52E8 RAB11FIP3 CYP4F11 OTOG NOC4L VWC2L CLEC1A SPTBN1 ABCA10 OR52E6 PBXIP1 ERBB3 AP4E1 PCDH7 PRKAR1A MEF2B IKBKB VBP1 TCTN1 MN1 ABCA9 SYCE1 THRAP3 ADSS1 SUFU NYAP2 PTGIS PREX2 ACTN2 BRINP3 SLC25A36 RRM1 ACSS3 MSH3 LRP1B PPM1E ABCB4 ELN POLR1G KCNB2 SOX2 AMER2 MRPL11 FAR2 ZNF540 PIAS4 C8orf48 OR5H14 OR2M5 CASS4 H2BC9 MMRN2 NTRK3 LIMK1 ARHGEF33 BCL2 THAP12 ASCC3 NEB PCDHB3 HSD17B3 TAOK2 CFAP58 EPHA3 DPP6 MUC19 ATP1A4 SIGLEC10 UNC45B PTPRA BCL2L12 SORL1 ADGRG4 TRAF2 TXNIP FAT1 AGL PRKDC CDK11A ZNF75D FGD3 RBM26 ERBB2 VPS52 FAM81A TENM2 REEP6 DCHS1 SDK2 MYPN HMGXB3 CHRNB2 OR2T33 PYGL PIK3R1 ERCC2 CLEC18B IGFL1 PLPP3 CYP4B1 ZNF304 ARHGEF10L MYO16 NRXN1 ARHGEF9 PIGR WNT3 HMGN1 TMEM132D KAT6B TTLL7 PCDHA1 DCST1 FGF10 CYP24A1 TUBB8 ARHGAP31 CFAP65 MTF1 WNK3 COL5A1 PCDHGA1 NHS JPH2 KIF27 BMP2K TSPYL2 LIPI CDC73 PXT1 MMP7 ZNF827 USP32 SOX3 DYNC1LI1 DCST2 DNAJC13 PSTPIP1 OBSL1 EXOC3L2 PHOX2B ACVRL1 RPL22 PHF20L1 OAS3 RFTN2 CARD6 ZBTB7A CHRNE PRICKLE1 RPS15 ATM ADAMTSL1 NR3C1 FZD10 PCDHGA2 GOLPH3L PNMA3 SLC35F5 CCND1 COL6A3 SLC26A2 DENND4A RYR1 IQGAP1 OR10C1 OR51G2 F13A1 LRBA STARD13 PCDHA6 HARS1 U2SURP MACF1 IL4 SFXN3 PLAAT2 MYC CARD18 IRF4 REG3G CDK5RAP3 HYOU1 TTLL10 TRIB2 TTI1 KDM5A TLR3 LOXHD1 TNFRSF13B KIF5A CHORDC1 TMEM94 RP1 DIP2C SETD3 SYTL2 HOXA3 WSCD1 UQCC3 ANKRD11 CALHM3 FUCA2 PRAMEF10 H2AC16 EPHB1 KRT85 FANCF AP2B1 RTL1 TMPRSS5 PRG3 OR2T12 FOXL2NB FGF4 DISP3 PTPRN2 FANCI LPAR1 ZNF541 UGT2B28 OPTN GRIK4 FBLN1 IL1RAPL1 CLDN17 SUPT6H ABCC12 OTOF DSE ZNF646 CPNE4 IDO2 SLFN11 C1QTNF1 CYP4A11 EFCAB9 WDR6 ADGRV1 TRIP12 MED18 WDFY3 ABCC8 GPR158 SPTAN1 UNC80 PRTG RICTOR CSMD2 UNC13C COL27A1 PPM1M FAT2 MYL1 OR2B11 C9 PCDHB5 FGA NCALD INHBA NKX3-2 COL3A1 ACSM2B PIK3R5 EPHA6 RND3 PAN2 CUL1 DGKE KRT3 KLK12 PTCH2 TAAR9 CDK12 KRT32 INSRR TTBK1 TRPM3 IGF1R MAP2 ZNF727 PFKFB1 MCM5 MYBPC3 GIGYF1 FREM2 CX3CR1 PHKA1 SRPRB RFTN1 TMEM151B ARID1A GFOD1 PMS2 ABCC1 USP11 PC ADGRA2 GPRIN1 CAMTA1 PRSS3 PDE3B SIPA1 MSH4 PTCH1 BCL3 CLSTN2 CACNA1E RRP1B FOXP3 NEK7 FZD1 ZAN DDR1 EXOC2 PALB2 CHD8 DMXL2 RMDN3 SLC26A9 NSD1 MEX3B CUL9 MICALL1 ACVR2A CNGA4 DNAI3 TPSD1 CXXC4 FOXP4 COL4A3 SNTG1 NUAK2 SLCO4C1 TMPRSS11A VPS53 POLE GREB1 PM20D1 SLC2A10 IGFBP5 SIPA1L3 RECQL4 C6 TCHP TTC28 PXDNL NBPF14 TTN ARHGEF25 AOX1 OR5H6 FAM194C APEX2 SLC4A3 PTPRR ZNF780B GP6 JMY RP1L1 LRP1 ADAP1 AASS CNR1 RNFT2 TENM1 SMARCB1 SMG8 TLR1 LIG3 MAMDC2 DGKZ CDC42BPA TGIF1 NRK KLF15 RUFY4 DENND1C LPAR4 POLR1B SLC35C1 RNMT C1QTNF8 GABRB2 COL11A1 ZC3H7B ZDBF2 NFIL3 LRP2 DAP3 EML5 OR13A1 MEI1 ALMS1 KCNA4 PCDHGB1 EMSY FCRL2 BRCA2 MCTP1 TBC1D10C YES1 NCOR2 OR51G1 TMEM52B WAS FRS2 CHST10 HIC1 GPR68 OR52N2 TRIM71 STATH PIGA PCDHA9 CNOT12 PRAMEF17 SLC7A8 PMM1 VWA5B2 FCN1 ZNF329 ITK TMPRSS9 POTEF NBPF1 NCOA5 UNCX HOXD4 PRKCB ZAP70 SAXO1 PCLO TUBA1A GOLM2 BNC1 MYH3 CACNA1H KRT6B CACNA1A EMILIN2 SEMA3E TUBG1 CCDC47 JPH3 SFTPA1 TUFM PTPRE CHRNA4 OR13D1 PCSK5 FGF6 C1R TAFA4 RB1 IL5 AVIL TUBD1 SPAG17 CLDN8 GYPB KLF11 SOX9 ST3GAL3 PLD2 MPO TOR1A SLC6A20 AKAP8L CREBBP OR13C5 CPB2 SLC43A1 OR56B4 NCKAP5 HLA-C IDUA RABL6 METTL3 HSD11B1 TUBB6 KIF20A KIF17 IGF2BP3 C19orf18 EXT1 TCF7L2 KCNU1 H2BC26 AMOTL1 TECPR1 RBCK1 PAQR7 AXL WDR90 DNMT3A ABL2 CDH26 SLITRK1 HAPLN4 PIK3R6 PCDHGA9 CHGB MEAK7 ABCC11 DCLRE1C EPHB2 H2AC11 ABI3BP ADAM7 RCN2 SLC25A51 ASMTL LUZP1 GGN EMILIN1 DRP2 AKT1 TRIM36 MAST3 FANCD2 ADCY7 LGR6 EQTN NTF3 GPHN KDM5B PRKCSH NPIPB5 NUP188 ASXL1 FGFR4 EPHB6 SLC32A1 UPP1 SCAF8 PHLDB1 ERVW-1 MYO7A PSME4 ERCC6 NPAT GPC5 RRP9 TLR6 SULF2 SREBF1 PRND UBN2 HOXB6 ZEB2 LRFN2 PDPN IRF2BPL MBD6 TOR2A ULBP2 CNTNAP4 PPP1R35 RRBP1 IRF2 DGCR6 GJB1 TEAD3 ESYT3 BRD10 SLC20A2 CYP2E1 PCGF2 ZNF705G RGS3 LPP ZNF585A SERPINB1 PCDHA3 TRH EXOC6B DUSP22 CCDC149 NR4A3 DPYD EPCAM TOP1 ZNF486 MCHR1 VWA5A FGD5 PPT1 ATG101 STPG1 GRIK5 ZNF512B APLN MATN4 DPY19L3 BRD9 CDH18 OR5L2 FRMD6 LCA5 COL4A1 MAML1 FAM149A MC3R RNF17 DISP2 ANKRD24 KIF4A TNRC18 BRWD3 MTMR6 RASIP1 LTBR IDI2 SLC66A2 KIF26A PRXL2A RYR2 ZFAND6 TERT STXBP3 OPRPN RLN3 MAP3K10 PPP1R3C HERC1 UBTD1 RBAK FNIP2 CADM3 SALL1 PRR23B SLC6A4 NELL2 COL7A1 BMP7 MED26 SLC26A7 LHX8 KIF7 CDH7 CIC CPLANE1 SLIT3 ITGB2 DYNLT2B HMCN1 WAPL EPHA4 POLDIP2 BCL2A1 NR3C2 OPCML LANCL2 RALGAPA2 ITPR1 SLC2A2 CYP11B1 ABCA3 KMT2D CDHR1 CEBPA SMARCAL1 SSH1 KIF26B PRSS16 SHC4 IDH2 ADCY2 APCDD1L KDM5C ITPKA ADAMTS19 WHRN PLEKHA7 IRX5 GOLGA8H OR10T2 NEU1 HYDIN RBM15 TCF4 TIMP2 FMR1NB SLC24A2 YBX2 OR9A2 KRT82 PLCB1 TTLL4 DNAAF9 NCAPG2 MTMR1 TSPAN15 OBSCN CNST FCN2 PRKAA1 NAPRT NFIB HINFP KIAA1549L ACSM2A REN BBX FNTA DAPK1 C10orf90 DISC1 DUSP12 HPD GLS2 ERBB4 NOTCH2 PCNX3 KDM3B TRAF7 OXR1 NOX4 NAV1 CTNNB1 FCGR2B ABCC2 MTM1 HOXD3 CCDC69 POP4 RAD50 DLGAP1 ARHGDIG SCN2A OR14C36 MC1R ADGRL1 NUP58 OTOGL DDX21 IL7R JCAD IL3 ABHD8 AREL1 MRPS14 GZF1 LHX5 URB1 ILDR1 PPARGC1B TNIK PCDHA4 ASCL4 ATP2B3 MUC1 EEFSEC PEX10 CILP PNMT RGS6 ORAI2 CDK8 FAM222A ATP10D NTRK2 TYW1B FIGNL1 MOV10L1 DOT1L OR4A47 TMEM191C MUC5B ABHD17A ZIC5 ARHGEF16 SHANK3 HNRNPUL2 SUPT20HL1 CAMK2B IKZF4 HOXA2 PTGES3L-AARSD1 SOX11 CA8 CDH23 ZNF48 FAN1 ADCY5 PURG EGR3 CTR9 CCDC127 ATAD3B MEGF6 TRABD2A SLC22A16 NUSAP1 SASH1 FLI1 HGS DFFB KDM6A FHL3 DYNC2H1 ZFP36L2 AMER1 ELOA2 DCAF4L2 FHDC1 PTPN11 GRIN2D ECE2 SMG1 COL1A2 HOXD12 MECOM PTPRQ SH3BP4 TRIP10 THSD7B GNB4 CALCRL LAMB4 GCN1 NUP98 USP39 ESR1 CYP7B1 TREM1 MYBPC2 MED29 THBS2 MSH6 CTCF ADAMTS18 TRIM64B GPRIN3 CCDC185 BTAF1 ZNF311 SIDT2 C9orf43 FBN3 PCDH12 WDR59 ZNF729 SLC25A34 WDR18 MDH1B SYT2 DENND4C CCNT2 GPR141 SLC38A12 KL APOA1 POLRMT MAP1LC3A KLHL28 SLC17A3 ATP6V1B1 GLI3 COL4A5 AGAP3 DAOA HDAC4 PRKAG3 CLUH SLC12A4 USP10 HTR1A NPBWR1 ZNF408 VPS13D ADAMTSL3 MGAT2 PCDHB10 MRPL45 RIOX2 IDH1 PROX1 NEFL PROKR1 CHD4 BLTP2 OR10G8 SOX14 H3-3A ALK CCN6 E2F8 TSG101 TUBA3C LINGO2 ZNF469 HLA-B PCDHB1 PITPNM2 NMUR2 IGFN1 AMMECR1 NCKAP5L FMO1 TBX3 NLRP10 ZNFX1 PLXNA1 COL6A1 MST1 CFAP251 KCNJ8 TBXT ACBD7 NINJ2 MID2 FBLN7 F2R KLF5 EIF5B CALCR FANCB TRIP6 SUOX B3GALT6 LRTM1 VKORC1L1 BPTF DICER1 RASA3 CNTN5 ZNF292 ANGPT2 LDLR ANAPC2 TNFRSF14 ANKRD30B AURKB ALDH5A1 KIRREL1 DCAF7 LRRC1 FCGR3B PKD1L2 COQ3 PIK3CG CPED1 UGT2B11 TACR3 ITGAD ZFHX2 CNTN2 POU3F3 PPP2R1A GFRA3 SV2A HSD17B2 LRRTM2 FLNC SGCZ ZMYND8 DIP2A GSE1 P4HA2 ARID2 LRRC15 ZMPSTE24 TUBA3E DEGS1 RETN HOXA13 HGF FANCL PMS1 SLA POT1 TIGD5 ARHGAP40 FAM124B SPMAP2 GPRC6A WBP4 TEX14 PARP10 CARMIL2 NCOR1 CACNA1I ABL1 CLRN3 SLC12A6 ROBO3 IMMT TBC1D25 RBMXL3 CEBPZ OR4S2 CEP250 SKIDA1 KLF1 NANOS1 ACVR1C DNAH1 HRNR ADAMTS5 CPXM1 CRHBP CD22 STXBP5 FBN1 POGLUT2 PDE10A CSDE1 FANCM FLG RNF43 KXD1 DNAI2 IFFO2 KLF7 MTX1 SRRM2 IKZF1 CHEK1 TFPI GABRG2 MKRN3

Column: mmc3.xlsx-Table_S2-Unnamed_2
Genes (2094): ITGAX IKZF1 ZNF500 RAB11FIP3 FNIP2 MYH7 PREX2 OR5L2 ITGA1 CHST10 TNFSF12-TNFSF13 ABL1 PSD2 RPTOR SCAND1 UBTD1 STXBP3 BCL2A1 NEB POP4 G3BP2 SMAD2 ELAC2 KRT82 LIPI CAPG MPDZ POLD1 GP5 GAA ZFHX4 TACC3 CENPB CCND1 RIOX2 CDC42BPA SHISA6 TACR3 OR52E6 KRT32 GREB1 SLC24A2 AVIL GTF3C1 H2BC4 HCAR3 OR1K1 ADAMTSL1 KDR FCGR2A PROX1 ERCC6 MARCHF6 TENM3 SCYL3 NIPAL2 SLC2A9 RYR2 RNFT2 ERBB3 VPS13D CIAO1 GNB4 SUFU MTUS2 MN1 PMM2 ETV4 SMG1 JPH3 SLC15A1 ITPR1 DGCR6 ASH1L PM20D1 FZD10 CRYM DOK5 CILP SLC13A3 MAP3K10 MLC1 ZNF292 CSDE1 COL6A2 PTPRB RAVER1 IGF2R MED12L VWA5B2 GDPD1 SMO RIMBP2 CYP11B2 NCALD INHBA SCN5A ABCA3 VGLL2 L1TD1 FAM171B KRT13 FREM3 AMER2 ZSCAN29 LPAR4 PCBP1 ZNF827 BMP7 IL7R CDCP1 UPF3A IRS4 MUC1 ICE1 GFOD1 GABRB2 ANKRD61 COL1A2 HIPK3 BRCA1 DGCR2 TUBA3D CARD11 OR10G8 C6 TRPM2 ZNF189 MOCOS TRIM71 CALCRL POLRMT MYH3 VKORC1L1 CDH4 TRIOBP FANCB GCM1 XDH OR2L13 DDR2 DLG4 PMS1 PPP2R1A ZNF438 CRY2 RABGGTA ZNF71 SPTAN1 EFL1 IGFBP5 TBP LAMA2 CC2D1A PCDH17 CRAMP1 FOXG1 SIGLEC9 PSG1 TRH SLC17A3 EGFR SPEN DCST1 KIRREL1 MAP2 EML5 UBE4B FHL3 TK1 STK25 ATAD3A WSCD1 RBM15 ARPIN-AP3S2 SCRT2 KCNU1 BTAF1 TRPM3 IL3 ATP10D TXNIP TMEM248 PTPRQ DGKZ TTYH3 CD8A CHGB UQCC3 OLFML2B KRT8 MAP1LC3A IQGAP1 EGR3 FOSB TUBA1A ZNF536 GPHN EIF4A2 ATP8B3 MIGA2 NUP93 CSGALNACT2 PPP1R3C CROT MYO5A OR5H6 UGT2B11 OR9Q2 MYC ACSM2A SYTL3 OR51G2 OGFOD3 SLCO4C1 MPO SHANK3 NFIL3 TRIM58 SLC25A6 SIPA1L3 AKT3 CDK11A DYNC2I2 OTOGL GPC2 WBP4 WARS1 TSHR USP19 ALK ABCG8 SOSTDC1 PTCH1 ABCC11 ANGPT2 ARHGEF17 RELN PPP1R35 IL1RAPL1 ALKBH1 NIBAN1 SOX2 PAPPA TTLL4 DYNC1LI1 TREM1 IGF2BP3 PEX10 BLTP2 TANC2 NOX4 CHD8 KIF1C FCGR3B LDLRAD3 WHRN TRIM64B PRR5-ARHGAP8 RABL6 CHRNE CUL1 INSL6 PTEN KCNC4 ABCB4 NTRK2 TMPRSS9 ERLEC1 ZNF408 ZNF541 SLC7A8 EME2 PRKACA CD96 OR13D1 DICER1 PGBD4 WDFY4 CYP2B6 MTX1 ALDOB NAPRT PSMB2 PRKCA VPS53 NFE2L3 TTBK1 IGSF3 DUSP12 CRB1 BHLHE41 FGFBP2 TENT2 AGL NCAPG2 TRIP10 TRAF7 ASB5 DPY19L3 HOXD12 CPXM1 TMEM250 AMER1 LCA5 FRMD4A RP1L1 PANK2 KRAS TECTA ARHGAP25 ACER2 RMND5B ZNF703 FLNC SLC7A14 BCL2L12 AGBL3 CD300C EPHA5 PRSS16 TYR TUBA3C PLIN3 ETV1 LCN8 ZNF423 SLC16A11 NBPF1 NMBR F2R SLC26A7 OR2Y1 CD109 ARRDC5 ILDR1 PCDHGA9 CDHR1 AKAP8L PCDH7 BNC2 KAT5 ARHGEF33 FBH1 ALDH5A1 ADAP1 ABL2 SLIT3 LRRK2 MTOR TEAD3 SYNE3 LRP5 SKIDA1 NCOR1 HCK SLC35F5 FAR2 FAM117A FYN BCL6 OR4K17 POSTN TMPRSS7 KMT2B ZNF585A EIF5 HSD17B3 BCL2 ELFN1 DLX3 MYBPC2 CLSTN2 DISP3 RECK TDRD6 PRPF8 CLDN8 IDO2 ZNF628 SRRM2 BIVM-ERCC5 GOLM2 DEUP1 OVCH1 CRISPLD2 MYBPHL TNC PRDM2 NFKB1 DIP2A RASIP1 MT1F YES1 MDN1 PDE3A SLC12A4 ADGRB2 LCK CEP131 IRF2BPL MARK1 CYP4A11 MAPK8IP1 DEFB1 CHRNG SF3B3 PLA2G2C LUZP1 LGR6 UNC13B ESYT3 ZAP70 CYP4F2 SRGAP2 NPR2 PPFIA2 CASP6 TOGARAM2 TOR1A GRIP2 DOK6 EEF1D CTLA4 TGFBR2 SLC32A1 DRC7 RNLS MMP7 APCDD1L PPP1R36 EPCAM ABHD8 SPMAP2 OR51A4 KRT5 UBE2U FAT3 MAN2B1 ABCC1 KRT85 ANKRD24 DLGAP3 VWF SAFB2 NLN LINGO2 ANO7 FCN1 MAST3 IL17RD ESRRB DISP2 RICTOR CHST2 SLCO2B1 KRT7 COL13A1 LOXHD1 ADGRA1 PEG3 GSTCD OTOG MS4A1 RFX3 NHSL2 KIT URGCP PHYKPL ADGRA2 ZAR1L ESR1 NKRF UNC80 IDH2 DUSP22 GALNT15 TGIF1 IRF2 C9orf43 H3-3A MAP2K4 MYBPC3 OLIG3 KLF7 WDR59 MKRN3 ZDHHC1 C10orf90 COL28A1 DOT1L EHMT1 CDK12 STK17B MYO15A MGA IDH1 FAM169A FANCM AP4E1 PRDM15 LTBR PHF20L1 CDK2 PSTPIP2 MLH1 SAXO1 RNASE3 ADRB1 RBP3 FMO1 RTL1 IKZF4 PLXND1 SPTBN1 SLFN11 EZH2 LRFN2 CHIA CRLF2 KMT2C SLC66A2 KIF1A CNTNAP4 RSBN1 PTPRO FZR1 SEMA3A STXBP5 FBN1 RGS19 ADHFE1 HYDIN PLEKHA3 UPF1 CDK5RAP3 PIK3C2G SETBP1 PIK3CA MYL1 COL27A1 COL6A6 PTPRE TAOK2 MYH11 STPG1 RNMT B2M BRINP1 NTF3 ANKRD36C GZF1 ZNF814 LRP1B HELZ CASKIN1 GMPPB ZFYVE28 JCAD CYFIP2 ZBTB7C RNF175 OXER1 PEPD KIF7 DNMT3A TOM1 SMC3 RIN3 KDM6A EML1 ITPKA PBXIP1 CTR9 ACSM5 RNF145 TOR2A EMSY FAT4 ADCY2 TBC1D8 ACKR4 MECOM MYOF SEC31B RBM15B AKAP9 WRN MOV10L1 NYAP2 FAM181B KDM4A ADAMTS20 TMEM132B HECW1 ZG16B UNCX HRNR PHIP FGF6 P2RX7 SGCE FLT3 DUSP16 ADCY5 OR2T12 CPA4 REL CDH18 CHRNA4 NTRK1 FHDC1 CHORDC1 KAT6A DENND4A SPG11 AKAP10 PRSS3 PROKR1 KMO EGLN3 GLI2 URB1 LDLR PDPN CD81 FAM222A TMEM120B STK11 JAK2 ZFHX2 ATP2C2 GPC6 TRIB2 HOXA2 NRK SSTR2 U2SURP DNAI3 RRM1 GNPTAB KDM3B SMARCA4 BRD10 KCND2 PPM1E MICALL1 TET2 LANCL2 PLK3 EXOC6B KIZ EIF3A MITF KIAA2013 AMMECR1 METTL3 KDM6B SUPT20HL1 AGAP3 SLC25A51 GSTP1 C7orf25 FANCL GRK6 C5AR2 LVRN ZNF304 FLRT2 NBPF8 PDZRN3 IGFBP1 GPRC5D H2BC26 MC1R MTRR KLHDC9 USP10 FBXL17 CNTN2 BBS1 MRGPRX4 SLC6A1 PDGFRL PNMA8A GOLPH3L PSMB1 HSD11B1 HSD3B2 CEACAM16 GRIN2A DCAF4L2 MTF1 ESRRG PTPN11 OR1L8 KAT6B SDK2 KIF21B TLN2 TAS2R1 BEND7 IRS2 SLC25A34 OR8H3 SETD1B PRDM1 BUB1 ZNF462 WNT3 GSS ZNF385D ZNF469 NANOS1 SLC4A3 ABHD17A COL6A3 APLN RFTN2 CYP4F11 GIMAP8 CNGA4 SLC17A8 AHSP RNF4 BRINP2 ERCC4 RYR3 IMPDH2 PTCH2 MUC19 RASA3 NUP188 OR14C36 UNC5A CDK20 KLF15 FBLN7 RPS15 KIF5A NFRKB HEPACAM HIF1A PLPPR4 ZBED1 LRRTM2 ARMC8 H2AC11 NXNL1 FGFR4 MEAK7 MKRN2 TMEM151B DNAH17 CIB1 ZNF133 ADPRHL1 ALMS1 DOCK1 KLF11 COL4A5 RFTN1 CARD6 ANKHD1-EIF4EBP3 TP53 ZNF407 DMD GDF7 GPC5 ARHGAP45 NRXN2 H1-5 REG3G MRPL41 MCM7 SYT2 BSG BNC1 PCDH9 CCDC127 TGM3 KCTD10 GCN1 ZNF268 PTPRD TCF4 RIMS4 ADCY7 SPAG17 ZNF264 PRMT5 B4GALT5 APC GPRIN1 STAB1 BCOR RGS3 LRBA OTOF OBSL1 OR56B4 POLR1B SYNE1 FLT4 CREBBP HPD LASP1 ROS1 METTL24 ESM1 TNIK VWA5A EMILIN1 HAVCR1 SPATA31D3 ZNFX1 GPR156 TNFRSF13B MYO16 SEC14L6 ROBO3 ZNF233 GLRB PCNX3 AR IP6K2 KCNJ8 PBRM1 WDR6 CACNA1A GPRC5C PDE10A MED18 RP1 TGFB2 MRPL11 HAPLN4 HOXD3 CARMIL2 METTL18 MTMR6 FAM149A DMRT2 MCM5 HGS DOCK5 ERCC1 L3MBTL4 SMG8 GPR161 PRR14L NCOA4 PIK3C3 MYH14 SPECC1 DNAJB9 SACK1D ADAMTS2 FRY MED29 C1QTNF8 HOXD4 ACVR2A PRXL2A RELCH KLHL28 CFAP92 HSD17B2 HOXC9 RSPH10B2 DMTF1 CAB39 HTR1A ANKRD2 SLC38A12 TUBB2B HEPACAM2 GAS2L1 EVC2 ECE2 PPARGC1B INSRR MYCBP2 GABRA5 FANCI KCMF1 BTBD16 ATG9B PCDHGB1 USP32 SPDEF ABCC12 FSTL5 TUBB4B WSCD2 TP53AIP1 RBCK1 FLT1 NOC2L EQTN CYP24A1 OR5H15 ZNF114 ERCC2 MRGPRX3 SUOX SLC2A2 TANC1 MMRN2 RARB PNMT XPO7 CYP4B1 ZXDB CHEK2 KIF20A CDK8 CEBPA MDH1B MMP9 CHRNB2 C1R TMEM51 PLCB1 TNFRSF14 C8orf48 ANKRD50 MROH5 LBHD1 ZNF512B GRM2 KRT35 RASGEF1B TRANK1 MACF1 DLL4 MLNR VCAN GRIK4 VWC2L COL5A2 ZNF780B NOTCH2 COL4A1 PAMR1 KCNB2 ACVRL1 SLC22A16 EFCAB9 SMARCB1 PHOX2A FLI1 PTPRA SRRT ERVW-1 KIF26A ZFP82 PMS2 ZAN EP300 CCDC69 LRRC1 SEMA3E ITK MRE11 HIC1 DYNLT2B KMT2D NINJ2 TMEM132D POT1 TRABD2A DYM POLR1G PCSK5 FANCC RHEB CLEC12B TTLL7 WDFY3 SGCZ PAM MINDY1 ZXDC COL11A1 ATG101 C9orf57 DIP2C MYH9 ARHGAP22 SH3PXD2A ELFN2 IKZF3 USHBP1 GNA11 FBXL7 NCAN PANX2 E2F8 CSMD1 SH2B3 BMP2K CPNE1 SFXN3 RAI2 FUBP1 BCL3 WDR62 FCGR2B MAGEL2 IKBKB OPTN FLG HOXB6 ACSS3 ETNPPL REN TUBB6 GPSM2 ANAPC2 IGF1R RETN CELSR3 AMPH PTGES3L-AARSD1 PRR23B TNFRSF8 TUBG2 ANKRD11 FANCG ABI3BP DEGS1 AURKB SOX30 SEMA5B MED12 SLC35C1 TDRD9 BRCA2 AKAP17A SHISA2 ZNF804B NAT10 CHD5 PRICKLE1 COL6A1 KL BRWD3 CATSPERD OR5H14 TMPRSS5 HSD11B2 ROCK2 FANCF PLEKHA6 KARS1 DAP3 FAT2 MYO18B PCYT1A STK32B SREBF1 HECTD4 SLC17A6 SPATA18 MLLT3 GPLD1 CFAP65 CRYBG3 ACTL7A DAOA IMMP2L NR3C2 GABRP TPSD1 KLK12 PITPNM2 FGF10 TYRO3 TRIM36 ROBO1 FEV CSN1S1 CIC TFG NPSR1 ST6GALNAC2 OR13G1 PFKFB1 LRRC15 CTNNA2 GLI3 ADGRF3 LPP ADAMTSL2 SORCS2 CATSPER1 SPATA31H1 SYNE2 MAPK3 NFIB HEG1 RLN3 HGF RNF43 PURG TUBA4A CRYGS PTPRR DSE PAPPA2 AASS EEFSEC TSSK6 TNFRSF11A PRKCB DMXL1 NUSAP1 CACNA1H NCKAP5 SIX2 PNMA3 NOBOX SETD2 DYNC1I1 KALRN TIMP2 GSK3B NSD1 TENM4 PALB2 GPR37 NR4A3 HSD11B1L PNMA2 NEU4 THBS2 OR2T33 SERPINC1 APEX2 CNR1 BCR SOX1 FIS1 VPS13B RIMS1 COL6A5 PCLO ZNF142 HDAC9 KRT3 GFM1 PIK3R5 SPTBN4 CARD18 RAD54L LHX8 OR8K5 MINDY2 GNAS ZEB2 ARL10 NT5C1B DAPK1 BICD1 CPLANE1 ABLIM3 KRTAP21-3 CYLC2 BRD9 MET CHD4 NCOA5 SLC12A1 SRMS SSH1 CECR2 TUBB3 NEK7 BBX IRX5 GRID2 OR2M5 LRRC7 ZDBF2 ADAM7 CFAP58 AMOTL1 WDR90 CYP2E1 NELL2 PTPN23 GRM7 ABCC8 SEC24D PIGA ZDHHC15 PRG3 HMGN1 IL2RB XYLT1 ZNF556 ALOX12B CLDN17 GADL1 ZIC5 FOXP4 AP1M1 LIPM C1QA C9 ADSS1 DDX21 HERC1 GPC3 NAV1 TSHZ2 FANCD2 PKD1L2 ACBD7 RRBP1 EXOC2 PLD2 ADGRB1 FFAR3 STATH CDH23 PLAAT2 LMTK1 DFFB ZNF217 ADAMTSL3 CXXC4 TMC2 NOTCH1 CLDN5 TAAR9 ACSM2B PIK3IP1 TCTN1 IKBKE FOXL2NB EEF1G TRIP13 SMARCA1 IRF4 IL40 PCDH8 ZNF705G CCDC47 AOX1 SPHKAP ZNF852 KLF1 TCERG1 U2AF1 KEAP1 MEN1 CUL9 PRSS8 TTN BSN ARHGAP40 ADAMTS19 TSC2 FGGY GGN PKP3 NUP58 ITGB2 JMY KRT6B NACAD SEC62 PRKDC THAP12 CFTR DNAI2 RPL22 NTRK3 EPPK1 EXT1 CYP11B1 WT1 TLR1 MRPL17 AREL1 KIF17 AKT1 FAM131B C1orf94 UBE2D4 FOXO4 CASP8 RUFY4 PHOX2B SYCE1 RMDN3 TUFM LAMC2 AHNAK2 KXD1 MAP3K1 ZNF48 CLEC1A MAP3K13 CCNE1 DENND4B IL31 HOXC13 GFI1B TFAP2B IDI2 TAF7L TMEM170B FN1 CDH12 ZFP36L2 AGFG2 TMPPE ABCA9 FREM2 KLHL4 RASA2 POM121L12 POU3F3 MUSK RIMS2 STRA6 PAN2 KCNG2 SLC5A2 TUBA3E MRPS14 ARHGAP28 TRPC3 PRKAR1A ANKS1A TUBG1 ASTN1 ARHGEF25 GPRIN3 LAYN MMP20 CALD1 ZNF683 RANBP2 SORL1 SCN9A HHLA1 OXR1 TMEM94 CDC73 SDK1 CA8 HOMER2 PIK3CG MSH2 AKAP11 GRIN2D RNF223 ANKRD34C SIGLEC6 SLC4A1 NBEA MUC16 GIT2 DET1 AXL OR52N1 DNAAF8 ROBO2 THSD7B TTC21A OR2W3 PITPNM1 SRRM4 HSD17B12 FAM135B SRPRB MUC2 LNX1 ATP1A2 CCDC160 KIF4A MATN4 KAT8 ORAI2 ATP10B VRTN PCDHGA1 HARS1 FBXW7 KDF1 ZDHHC20 LTN1 C20orf202 TRIP12 SLC43A1 CC2D1B MC3R DNAJC13 HK3 MS4A2 HCRTR2 PCDH12 PIGR SOX14 UBAP2L STARD8 SLITRK6 MGAT2 SCARA5 TSG101 SALL4 RB1 IGFL1 COL5A1 PLCE1 ADGRL1 CHRND TENM1 PRKCZ TRHDE DMXL2 TUBB4A PRAMEF10 MEX3B ASXL2 ANHX NF1 MAGEE2 OR10T2 ZC3H10 EPHB1 SOX11 FUT6 DCLRE1C TUBA1C IL5 LGI4 TBC1D9B FAN1 PCDH10 NKAIN2 CPB2 CRBN SUPT6H ID4 CLEC4A SYT3 CACNA1C EIF4G3 ZNF835 POLE HTR5A TCOF1 DNAH5 OR2B11 NOTCH3 PTPRS TECPR1 CERK PRKAG3 EPS8L2 PTK2B SNTG1 NOD1 PI4KA DISC1 VAC14 CRTAC1 ZFAND6 MORC1 MCHR1 RCN2 DGKI ISM1 MVD B3GALT6 FRMPD4 CAMTA1 QRICH2 GLYAT MED26 PSTPIP1 SETD3 NPAT NAV2 MSH6 TLR6 COQ3 MSH4 AKAP14 FUCA2 OR52E8 MST1 SMAD4 HTT NCCRP1 RECQL4 PAQR7 IMMT OSBPL8 DPP6 PPM1M KRTAP4-6 CALCR UROC1 MEGF6 SLC44A1 DNAJB1 HNRNPCL1 PXDNL XPO1 CWH43 EIF5B AKAP8 SYTL2 ACVR1C TLR8 CEBPZ PRKACG USH2A STARD9 SLC2A10 ZBTB10 ADRA1D CD22 DLST TSHZ1 ANKRD9 GOLGA3 MARK2 ABCC2 PRND NUAK2 SIDT2 UPP1 MROH2B FGFR1 PDE11A ERBB2 ARHGEF10L SLA GARS1 C14orf93 SF3B1 FGFR3 GARIN1A MUC5B MCM2 RADIL RUNX1T1 GJB1 UPK1B TBX3 FAM194C TCF7L2 PTPRN2 BCL2L14 MAP3K5 TTI1 ITGAD ECT2L DPP10 PLK1 CLOCK GYPB DGKE GIGYF1 TEK TBR1 ADAMTS5 CACNA1D RND3 REEP6 EPHB4 FBXL16 ARHGAP31 ARL4C DSCAML1 GRM1 BAHCC1 LATS2 MAP2K2 MAP2K1 PCDHGA2 SMARCAL1 SIGLEC10 ZC3H7B PRKAA1 CNTNAP2 SLC38A8 FZD1 ATM OR4A47 CEP250 RRP1B CNTN6 CASS4 GOLGA8H PLXNA1 BARD1 ABCA8 PYHIN1 ATP2B1 IRX2 USP11 SLC6A4 F13A1 ITGA7 CPED1 BMPR1A FIGNL1 SFTPB SYNPO2 CSPG4 ADGRF5 PHF14 FGD5 TAB2 LIN28B CLCN7 TOP2A CLEC18B TRAF2 ASCC3 RTL4 ZNF236 DCHS1 SLC20A2 PTPRT PIEZO2 CILP2 TLR3 PPT1 ATP8A2 KCNS2 STAT5B FRMD6 KCNQ2 CDHR2 FNTA NLRP10 DPYD CDH7 KLF5 FGA CDH8 HNRNPUL2 LRP1 DNAH7 TAAR1 GLUL PLPP3 RBAK RXRG BCLAF1 CACNA1E GPR68 IGFN1 CNST STXBP2 CLRN3 PLD5 GPRC6A GLS2 TCP11 ZACN FBN2 NR3C1 YBX2 CNTN5 TBC1D10C MUC17 PNPLA6 TNRC18 RSPH10B RAI1 TEX14 MYPN RHPN2 FBXO32 MAGEB3 PXT1 H1-4 KDM5B MAPKBP1 ADAMTS18 ACVR1B NALCN ZRANB2 ROR2 SIMC1 DRP2 HEY1 RBBP6 MLLT10 ATAD3B KLHL22 IGSF10 TERT CLUH TCHP TSPYL1 TNS1 NDST4 COL7A1 RAD50 P2RY14 SPTBN2 EPHA2 HINFP PARP4 POGLUT2 C10orf71 ALDH3A2 MSH3 PLEKHA7 SIGLEC1 RYR1 CDH26 NDUFS8 ASCL4 PRKD1 GRAMD4 CPNE4 C19orf18 NLRC3 TRIP6 SDCBP2 FSCN3 PNLIPRP2 TBC1D32 LAMB4 PDAP1 PCDHGA12 ZNF646 DNAAF9 CDH24 HDAC4 ANKRD31 SPEG OAS3 NHP2 DNAH9 GJA1 KDM5A LIG3 ITSN1 TLR4 APOB ABCA10 ERBB4 C1QTNF1 ARID1A FGF14 ZNF212 PRKCSH PC DYNC2H1 ACOT4 GPR141 LRP2 NOL7 OPRPN OPCML SIGLEC7 GSE1 SLC6A20 SLC25A36 UGT2B28 ELOA2 TMPRSS11A ATCAY CPAMD8 SLC16A14 SLITRK1 RAD21 CTCF CTU2 CYP7B1 PRRC2C RTL6 CRHBP KHDRBS2 ARID2 GABRG2 HMCN1 GLT1D1 SERPINB1 CUX2 FGF13 HOXA13 CCDC149 ZNF251 TOX ITIH4 SLC12A6 NAV3 KCNJ14 SBNO2 CFAP251 FRMPD3 PTGIS PACS1 MAPK9 ASXL1 ADGRV1 DAPK3 INO80 NKX3-2 NPIPB5 DCST2 SLC26A3 SLC40A1 GFRA3 TTLL10 AEBP1 RAD51C PDSS1 OR10H3 CACNA1I LLGL1 NHSL1 PRTG CKAP5 GALNT6 TENM2 SLC12A5 UMODL1 SH2D3C ARHGDIG ZBBX KIAA1549L SH3YL1 IPO4 SCIN PSME4 ADAM21 FAT1 DLGAP1 SLC2A7 SCAF8 TUBD1 NOC4L POTEF NPIPA5 FCN2 ZNF595 GPR158 TMEM191C SH3BP4 RGS6 CADM3 SLCO1C1 SLC26A2 DMBT1 MIPEP UNC13C TSPAN15 KCNA4 LAMA1 IL4 NTHL1 ANKRD30B EPDR1 CCNO ADRA1B TIGD5 C12orf42 SPOUT1 AIPL1 CHEK1 IFFO2 IDUA TMEM132C FLCN BPIFB2 SIPA1 FRMD4B ZNF329 MEI1 RNF32 ZNF540 CAVIN2 SNAP29 LIPN ZSCAN5B KRTAP13-1 RNF17 GAPDHS ARMC12 ULBP2 STAG2 LAMB1 FGD3 LRRC36 OR2A14 OTOL1 TUBB8 RALGAPA2 TRPC4 MAML1 LRFN4 SFTPA1 OR2T34 CCDC136 MUC12 CTNND2 CLDN6 ADGRG4 EMILIN2 TPO POGZ SLC26A9 TAFA4 DNMT1 SMAD3 TBXT CCNT2 FGF4 PRDM8 PCDH11X SHC4 SLC15A2 USP39 LHX5 JPH2 TSPAN11 ATR DECR2 UNC45B APOA1 TSC1 BCORL1 STAG3 SOX3 CSMD2 PIGC IBSP WAPL ASMTL NMUR2 VMP1 NHS HMGXB3 PDZD2 CNOT12 TSPO MSR1 OR10G7 SNED1 ZFP42 CX3CR1 ZNF710 ACTN2 KIF1B SULF2 CDKN1A FRS2 SLITRK5 CHRNA1 MBD6 CFAP61 TMEFF1 TBC1D14 TRIM24 WDR18 SNRNP25 SIRT4 CCDC110 CALHM3 CSRNP3 ZMYND8 DOCK9 STAT5A THRAP3 IRX1 CTCFL PIK3R1 MAGEB6 SCN2A NRXN1 RPL15 ARHGEF16 IGFALS LPAR1 PIAS4 OBSCN SLC35H1 RAPGEF2 TFPI PAQR9 PPL ATP1A4 TTC28 ZBTB7A P4HA2 SALL1 EPHB2 FCRL2 ATP10A POC1B ANKFN1 POU6F1 UBN2 COG4 TMEM52B KIF27 PPP2R2C KIAA1210 ANKRD27 FBN3 DENND4C COL4A3 PLEKHG4B CTNNB1 ITGB5 ETV6 PAK5 ABCA4 GCNT3 OR4C46 KLHL6 ZMPSTE24 ERVV-1 GAPVD1 TIAM1 DNTT OR52N2 OR4S2 ADAM18 FAM124B NPL CLIP3 SOX9 RBM26 CCER1 ADAMTS16 ST3GAL3 COL3A1 EIF2B5 KIF26B MAN1B1 SPRY4 CUBN PDS5B CBL SASH1 DNAH1 DENND1C ZNF786 RRP9 CAMK2B KCNG4 NUP98 FCGR3A GNAT3 ELOVL2 CENPC STARD13 PYGL FBLN1 LTA4H ANGPT1 TOP1 NCKAP5L NPVF SLC6A5 MID2 DIABLO HOXA3 ECPAS EPHA3 PRAMEF17 FBXO33 HS3ST5 CFLAR FAM81A ELF3 ARID1B COL8A2 EPHA6 LRTM1 UCP2 PMM1 CCDC185 DBX2 GTSE1 EPHA4 DCLRE1B DCAF7
